Gene lists read by software from the paper's tables and supplementary files (Rummagene). Names were converted to human gene symbols, whatever the organism studied; row order is not kept.

Genes (6): MYL9, IL32, DST, CALD1, TNC, FN1
Column: 41467_2019_13392_MOESM8_ESM.xlsx-Sheet1-Unnamed_0
Caption: those associated with epithelial to mesenchymal transition (EMT)44 (Gene Set Enrichment Analysis NES = 2.2**6**)  Supplementary Data 6

Genes (10): NFE2L2, PLEKHS1, KRAS, TP53, NF1, MLH1, CASP8, EPHA2, PIK3R1, U2AF1
Column: 41467_2019_13392_MOESM3_ESM.xlsx-Supplementary_Data_1_a-Unnamed_2
Caption: translocation, suggesting that these two events were most likely truncal (Fig. 1b; Supplementary Data **1a**)  Supplementary Data 1

Paper: PMC6911043
